Gene lists read by software from the paper's tables and supplementary files (Rummagene). Names were converted to human gene symbols, whatever the organism studied; row order is not kept.

Genes (26): A1CF ABCG2 ALDH2 BAZ1B BCAS3 GCKR HECTD4 HLF IGF1R INHBB INHBC LRP2 MAF MCHR1 NFAT5 OVOL1 PDZK1 QRICH2 RREB1 SFMBT1 SLC34A1 STC1 TMEM171 TRIM46 UBE2Q2 VEGFA
Column: CGE-101-411-s001.docx-0-Gene; CGE-101-411-s001.docx-1-Gene
Caption: from death certificates and medical records. Definition of the endpoints was presented in the **Supporting Information**  Appendix S1: Supporting Information  Click here for additional data file

Genes (14): ABCG2 ALDH2 BAZ1B BCAS3 HECTD4 INHBC LRP2 MAF MCHR1 OVOL1 QRICH2 TMEM171 TRIM46 VEGFA
Column: CGE-101-411-s001.docx-4-Unnamed_0
Caption: from death certificates and medical records. Definition of the endpoints was presented in the **Supporting Information**  Appendix S1: Supporting Information  Click here for additional data file

Genes (12): ABCG2 GCKR HLF IGF1R INHBB NFAT5 PDZK1 RREB1 SFMBT1 SLC34A1 STC1 UBE2Q2
Column: CGE-101-411-s001.docx-5-Gene
Caption: from death certificates and medical records. Definition of the endpoints was presented in the **Supporting Information**  Appendix S1: Supporting Information  Click here for additional data file

Paper: PMC9306909
